Source: Rummagene, which extracts columns of genes from supplementary tables. Genes are given as human symbols even where the study used another organism, and not in the table's order.

Genes (32): ABCC4, AFF3, AGPAT5, AS3MT, ASCL1, CYP2A13, CYP2A6, CYP2A7, CYP2B6, CYTH1, DIRAS3, FAM216A, FETUB, GPRC5B, GREB1, GSTA3, MAD2L1, NCKAP5, PCK1, PDCD4, REPS2, ROBO4, SERPINA6, SIRAL1, SLFN5, SPATA18, STEAP4, SULT2A1, TM4SF18, TRIM22, TSKU, UGT2B15
Column: v1.xml-Table_1-Gene_Symbol

Paper: PMC3376749
